Paper: PMC6961979
Source: Rummagene, which extracts columns of genes from supplementary tables. Genes are given as human symbols even where the study used another organism, and not in the table's order.

Column: elife-51605-fig2-data1.docx-0-RT2_profiler_PCR_screening_for_84_human_DNA_repair_genes_1
Caption: of the tested genes were expressed at lower levels in Hs578T than in MDA-MB-453 (**Figure 2—source data 1**)  Original data for DNA repair enzymes screening.RT2Profiler PCR screening for 84 human DNA repair genes
Genes (84): NEIL2, RAD51C, LIG4, XRCC3, BRIP1, PARP3, MSH4, RAD23A, RAD23B, XPC, MRE11, APEX2, MLH3, LIG3, CCNH, TOP3B, ERCC1, ERCC2, RAD52, FEN1, NEIL1, MGMT, TDG, ERCC4, MSH6, PMS1, MSH2, PRKDC, RAD50, SMUG1, DDB2, NEIL3, TREX1, POLL, MUTYH, RAD51, UNG, NTHL1, PMS2, RAD51D, RPA1, RAD18, ERCC3, MSH5, CCNO, DMC1, RAD54L, MMS19, ATXN3, RFC1, MLH1, MPG, ATM, LIG1, SLK, XRCC5, PARP1, ATR, BRCA2, MSH3, PNKP, XRCC4, XAB2, RAD21, DDB1, ERCC6, OGG1, POLD3, RAD51B, APEX1, POLB, RPA3, ERCC5, EXO1, XRCC6, ATP23, XPA, PARP2, BRCA1, ERCC8, XRCC1, CDK7, TOP3A, XRCC2
